Paper: PMC7237863 (part 2 of 2)
Source: Rummagene, which extracts columns of genes from supplementary tables. Genes are given as human symbols even where the study used another organism, and not in the table's order.

Column: mmc3.xlsx-Table_S3_40_360_vs_0-gene_name
Genes (2050): A2ML1 AASDH ABCA1 ABCA12 ABHD16A ABL2 ABLIM2 ACAD10 ACADS ACBD4 ACOT9 ACOX1 ACP1 ACSL4 ACSS2 ACTG1 ACVR1 ADAM19 ADAM8 ADAMTS1 ADAMTS15 ADAMTSL1 ADAT2 ADCK5 ADCY3 ADGRA3 ADM ADNP ADRB2 AFAP1L2 AFF1 AGGF1 AGO3 AHR AHRR AHSA1 AJAP1 AKAP10 AKAP12 AKAP8 AKAP8L AKIRIN1 AKR1A1 AKR1B10 AKR1C1 AKR1C2 AKT3 ALDH1A3 ALDH3B2 ALDH4A1 ALMS1 ALOX12B ALOX15B ALPK1 AMD1 AMIGO1 AMIGO2 AMMECR1L ANKLE2 ANKMY2 ANKRD13A ANKRD13D ANKRD22 ANKRD27 ANKRD35 ANKRD40 ANKRD46 ANKRD50 ANKRD65 ANKZF1 ANLN ANO1 ANO4 ANO6 ANPEP ANTXR2 ANXA3 ANXA6 AP3B1 AP3M2 APAF1 APOL2 APOL6 AQP3 ARAP1 ARAP2 AREG ARF6 ARFGAP2 ARFRP1 ARG2 ARGLU1 ARHGAP21 ARHGAP23 ARHGAP27 ARHGAP29 ARHGAP31 ARHGAP5 ARHGDIB ARHGEF10 ARHGEF10L ARHGEF19 ARHGEF3 ARHGEF37 ARHGEF39 ARHGEF4 ARID5A ARID5B ARK2N ARL10 ARL13B ARL4A ARL4C ARL5B ARL6IP6 ARLN ARMC8 ARRDC1 ARRDC3 ARSJ ASB13 ASCL2 ASNSD1 ASS1 ATAD2 ATAD5 ATF1 ATF3 ATF4 ATL2 ATL3 ATP10B ATP11C ATP2A2 ATP6V0A1 ATXN7 ATXN7L3B AVPI1 B3GALT9 B3GNT2 B3GNT5 B4GALT1 BAG1 BAG5 BAHCC1 BAIAP2 BAIAP2L1 BANF1 BASP1 BAZ1A BAZ2B BBC3 BBOX1 BBS2 BCAR1 BCAR3 BCAT1 BCDIN3D BCL11B BCL7B BCLAF1 BCORL1 BEND3 BET1L BFAR BHLHE40 BICD2 BIRC2 BLOC1S2 BLTP3B BMP2 BNC1 BNIP2 BOLA1 BPGM BPIFC BRD2 BRD8 BRIP1 BRMS1L BST2 BTBD3 BTBD7 BTG2 BTG3 BTN2A1 BTN3A3 C1GALT1 C1orf50 C2CD2 C2orf42 C3 C4orf46 C5orf34 C8orf58 CA2 CAB39 CACYBP CALD1 CALML3 CALU CAMK2N1 CAMSAP2 CAP1 CAPN1 CAPN7 CASP10 CASP8 CASZ1 CAV1 CBL CBX1 CBX2 CCBE1 CCDC14 CCDC50 CCDC59 CCDC8 CCDC80 CCDC85C CCDC88B CCDC88C CCN1 CCN2 CCNB1 CCND2 CCNF CCNJL CCNT1 CCNT2 CCP110 CD24 CD274 CD44 CD55 CD81 CD9 CDC23 CDC25A CDC25B CDC42EP2 CDC42EP3 CDC42SE2 CDC5L CDC6 CDCA4 CDCA7L CDH11 CDHR1 CDK13 CDK14 CDK17 CDK18 CDK2 CDK5R1 CDK8 CDKN1A CDKN1C CDR2 CDS1 CDV3 CELSR2 CEMIP CEMIP2 CENPA CENPN CENPO CENPU CENPV CEP104 CEP112 CEP135 CEP152 CEP170 CEP20 CEP89 CERK CERS2 CERS3 CERS6 CES2 CFAP251 CFAP92 CFB CFL2 CGN CHCHD3 CHD1 CHEK1 CHIC2 CHMP1B CHMP2B CHORDC1 CHRAC1 CHRNA5 CHST11 CHSY1 CIRBP CITED4 CIZ1 CLASP2 CLCA2 CLCN4 CLDN1 CLDN4 CLIC3 CLK2 CLMN CLN8 CLSPN CLSTN2 CMPK2 CNN3 CNOT11 CNOT12 CNOT7 CNTF CNTLN COA4 COL12A1 COL17A1 COL21A1 COL27A1 COL4A1 COL4A2 COL9A3 COMMD2 COQ10B CORO1C COTL1 COXFA4L2 CPAP CPSF7 CPT2 CRABP2 CROCC CRTC2 CSGALNACT2 CSKMT CSNK1E CSNK2A2 CSRNP1 CSRNP2 CSRP1 CSRP2 CSTA CSTB CTDSP1 CTDSPL2 CTNNAL1 CTNNBIP1 CTPS1 CTSD CTSZ CXADR CXCL1 CXCL10 CXCL14 CXCL2 CXCL3 CXCL8 CYB5D1 CYGB CYLD CYP26B1 CYRIB CYSRT1 CYTH1 DACT2 DAPK3 DAZAP1 DBN1 DBT DCAF4 DCBLD1 DCBLD2 DCN DCP1A DCUN1D3 DDA1 DDAH1 DDI2 DDIT4 DDIT4L DDX5 DDX60 DDX60L DEAF1 DEDD DEGS2 DEK DENND2D DENND4B DENND5A DEPDC7 DERL1 DGAT2 DGKQ DHFR DHODH DHRS1 DHRS3 DHX58 DHX9 DIAPH3 DIPK2A DIS3 DKK1 DKK3 DLC1 DLX3 DMTF1 DNAH5 DNAJA1 DNAJB1 DNAJB2 DNAJB4 DNAJB9 DNAJC11 DNAJC18 DNAJC25-GNG10 DNAJC3 DNAJC8 DNAJC9 DNTTIP2 DOLK DPH5 DPM2 DPP9 DQX1 DRAM1 DRAP1 DRC11 DSC1 DSC2 DSEL DSG3 DST DTNB DTX3L DUOX1 DUSP1 DUSP10 DUSP11 DUSP14 DUSP16 DUSP18 DUSP2 DUSP4 DUSP8 DYNC1LI1 DYRK1A DYRK2 DYRK3 E2F2 E2F7 EBNA1BP2 EDN1 EEF2 EEF2KMT EFEMP1 EFNA3 EFNB2 EFS EGR1 EHMT1 EID2 EIF2AK3 EIF4A2 EIF5 ELAVL2 ELF4 ELL ELL2 ELMOD2 ELMOD3 ELOVL4 ELOVL5 ELOVL7 ELP2 EML6 EOGT EPB41L2 EPCAM EPHA1 EPHA2 EPHB3 EPN3 EPPK1 EPS8 EPS8L2 EPSTI1 ERBB2 ERBB3 ERBIN EREG ERI1 ERN1 ERO1B ERRFI1 ESRP2 ESRRA ETS1 ETS2 ETV5 ETV6 EVA1C EVPL EWSR1 EXOC3 EXOSC10 EXOSC9 EXT1 F2R F3 FABP5 FAF2 FAHD1 FAM107B FAM110A FAM111B FAM135A FAM13B FAM168B FAM220A FAM53B FAM53C FANCE FANCF FAR1 FARP1 FAS FASN FASTKD4 FASTKD5 FAT2 FBRSL1 FBXL17 FBXL3 FBXL4 FBXL5 FBXO22 FBXO30 FBXO31 FBXO6 FCHO2 FCSK FDXACB1 FDXR FEM1C FERMT2 FEZ1 FGF1 FGF5 FGFBP1 FGFR1OP2 FGFR3 FGFRL1 FHL2 FILIP1L FJX1 FKBP14 FLAD1 FLII FLNA FLRT2 FLRT3 FMN1 FN1 FNBP1L FNDC3B FNIP1 FNTB FOS FOSB FOXC1 FOXD1 FOXN1 FOXN2 FOXP1 FPGT FRMD8 FRS2 FST FSTL3 FUBP1 FUT1 FUT4 FXYD3 FZD3 FZD8 FZR1 G0S2 G2E3 G3BP2 GAB1 GADD45A GADD45B GALNT14 GALNT5 GATAD1 GATAD2A GATD1 GATD3 GBP1 GBP6 GCNT1 GCNT4 GDPD5 GDPGP1 GEMIN5 GEN1 GFOD1 GGA1 GGNBP2 GJB2 GJB3 GJB6 GJC1 GJC2 GLCE GLIPR1 GLO1 GNA13 GNAO1 GNB1 GOLGA7 GOLM1 GPATCH11 GPATCH3 GPNMB GPR15LG GPR176 GPR3 GPR68 GPRIN2 GRAMD2A GRAMD2B GRB7 GRHL1 GRHL3 GRIP1 GRPEL2 GSDMC GSE1 GSK3B GSN GTPBP8 GUCD1 H1-3 H1-4 H1-5 H2AC14 H2AC16 H2AC17 H2AC20 H2AC8 H2AJ H2BC12 H2BC12L H2BC18 H2BC5 H3C4 H3C6 H4C5 H4C9 HACD3 HAL HAPSTR1 HAS2 HAS3 HASPIN HAT1 HAUS2 HAUS3 HBS1L HDAC4 HDAC5 HDHD2 HDLBP HDX HEATR3 HEATR6 HECW2 HEG1 HELZ HELZ2 HERC3 HERC6 HERPUD1 HERPUD2 HES1 HGH1 HIPK1 HIPK2 HJURP HK2 HMGB1 HMGB3 HMGCL HMGCR HMGCS1 HMOX2 HNRNPAB HNRNPDL HNRNPM HNRNPR HOMEZ HOOK1 HPS4 HPS5 HS3ST1 HS3ST2 HS6ST2 HSP90AA1 HSP90B1 HSPA13 HSPA1A HSPB1 HSPE1 HSPG2 HTR1B HYCC1 ID3 IER2 IER3 IFFO2 IFI27 IFI27L2 IFI35 IFI44 IFI44L IFI6 IFIH1 IFIT1 IFIT2 IFIT3 IFIT5 IFITM1 IFNK IFT25 IFT54 IGFBP6 IGFBP7 IGSF9 IKBIP IL18 IL1A IL1RAP IL1RN IL20 IL20RB IL22RA1 IL24 IL33 IL36G IL36R IL36RN IMPA1 IMPA2 INAFM2 INAVA ING1 ING2 INHBA INO80E INPP5A INPP5D INSYN2B INTS15 IP6K1 IPO9 IQANK1 IQGAP1 IRF2BPL IRF5 IRF7 IRGQ IRS1 IRS2 IRX2 ISCA1 ISG15 ISL1 ITGA1 ITGA2 ITGA5 ITGA6 ITGB1 ITGB6 ITPKB ITPKC ITPR1 ITPR2 JADE3 JAG1 JARID2 JKAMP JMJD4 JMJD6 JMJD7-PLA2G4B JOSD1 JPT2 JRK JRKL JUNB JUND JUP KATNAL1 KBTBD7 KBTBD8 KCNJ15 KCNN4 KCTD10 KCTD11 KCTD5 KCTD9 KDM4B KDM5B KDM6B KHNYN KIAA1143 KICS2 KIF20A KIF3A KIF3C KLC2 KLF16 KLF4 KLF6 KLF7 KLHDC8B KLHL15 KLHL21 KLHL22 KLHL5 KLK10 KLRG2 KNL1 KNSTRN KPNA3 KPNA4 KRCC1 KRR1 KRT13 KRT15 KRT16 KRT34 KRT6A KRT6C KRT75 KRT78 KRTDAP L1TD1 LAD1 LAMA3 LAMB1 LAMB3 LAMC1 LAMC2 LARP1B LARP6 LATS1 LATS2 LCMT2 LDB1 LEMD3 LGALS1 LGALS7 LGALS7B LGALSL LIF LIFR LIMA1 LIMD1 LIMS1 LIN54 LIPH LLPH LMAN1 LMF1 LMO4 LNX2 LPAR1 LPAR3 LPGAT1 LPXN LRATD1 LRATD2 LRCH1 LRIF1 LRP1 LRP11 LRP12 LRRC4 LRRC8A LRRC8B LRRC8C LRRFIP2 LRRK1 LRWD1 LTB4R LTB4R2 LTBP2 LUC7L2 LURAP1L LUZP1 LY6D LY6E LYPD3 LYPD5 LYPLA1 LZTS2 MACC1 MACIR MACO1 MAEA MAF MAGEF1 MAL2 MALL MAN2A1 MAN2A2 MAP1B MAP1S MAP3K1 MAP3K14 MAP3K2 MAP3K3 MAP3K8 MAPK1IP1L MAPK8 MAPK8IP2 MAPKAP1 MAPKBP1 MARCHF4 MARCHF7 MARCKS MATCAP2 MATR3 MB21D2 MBNL2 MCM3AP MCM4 MDFI MDM2 MDN1 MECOM MED10 MEPCE METRNL METTL23 METTL3 MEX3C MEX3D MFNG MFSD2A MFSD6 MGA MGLL MICA MICAL2 MICAL3 MICB MIDN MIEF2 MINDY1 MINK1 MKNK2 MLXIP MLYCD MMACHC MMD MMP1 MMP10 MMP14 MOB3A MOB3B MOK MORF4L1 MOSPD1 MOV10 MPHOSPH8 MPI MPZL2 MR1 MREG MRM1 MRPS16 MRTFA MSANTD3 MSH6 MSL1 MSMO1 MSN MSTO1 MT-ATP6 MT-ATP8 MT-CO1 MT-CO2 MT-CO3 MT-CYB MT-ND1 MT-ND2 MT-ND3 MT-ND4 MT-ND5 MT1E MT1G MT1X MT2A MTDH MTHFD2 MTHFR MTHFSD MTMR3 MTMR9 MVD MVK MX1 MX2 MXD1 MYADM MYBL2 MYC MYCL MYH10 MYH9 MYLIP MYO10 MYO1E NAB2 NABP1 NADK NADSYN1 NANP NAP1L1 NASP NAT9 NATD1 NAXD NBEAL2 NBPF1 NBPF19 NBPF8 NCBP3 NCEH1 NCK2 NCKAP5L NCOR1 NDFIP2 NECAB3 NECTIN1 NECTIN4 NEDD4 NEDD4L NEDD9 NEK1 NET1 NETO2 NEURL4 NEXN NF2 NFAT5 NFE2L1 NFKB2 NGF NHSL1 NIBAN2 NIFK NIP7 NIPAL4 NLRX1 NMD3 NMI NMNAT1 NOAZFP NOC3L NOD2 NOL3 NOL6 NOMO1 NONO NOP9 NOTCH1 NOTCH2NLA NPAS2 NPLOC4 NR1D2 NR2C2 NRBF2 NRCAM NRG1 NRIP1 NRP1 NSA2 NSD1 NSD3 NSG1 NSRP1 NT5C3B NT5DC3 NT5E NUAK1 NUDT18 NUDT22 NUFIP2 NUP153 NUP50 NUTF2 NXF1 OAS1 OAS2 OAS3 OASL OBSCN OCLN OGFR OLFML2A OPHN1 OSBPL6 OTUD1 OVOL1 OXLD1 PACSIN2 PAF1 PAFAH1B2 PAK6 PALLD PALM2AKAP2 PAQR4 PAQR7 PARP1 PARP12 PARP14 PARP9 PAWR PBX3 PCDH1 PCDH7 PCM1 PCNX4 PCYOX1 PDCD10 PDCD11 PDE7A PDE8A PDGFA PDGFB PDGFC PDIA3 PDLIM2 PDLIM4 PDLIM5 PDLIM7 PDP1 PDPN PDS5B PDZD8 PEA15 PEG10 PER1 PER2 PERP PEX1 PEX11A PEX16 PEX5 PFDN1 PFKFB3 PFKFB4 PFN1 PGAP4 PGBD1 PGM2L1 PHACTR3 PHAX PHLDA1 PHLDB1 PHLDB3 PHYHIP PIBF1 PIF1 PIK3C2B PIK3C3 PIK3CD PIK3IP1 PIK3R1 PIM1 PIMREG PIP4K2A PIP4P1 PIP5K1A PISD PITPNM3 PITX2 PJA2 PKIB PKIG PKP1 PLA2G3 PLA2G4B PLA2G4F PLAGL1 PLAGL2 PLAU PLAUR PLCD1 PLD6 PLEC PLEK2 PLEKHA4 PLEKHA7 PLEKHF1 PLEKHG5 PLEKHH1 PLEKHH3 PLEKHN1 PLEKHO1 PLK2 PLOD2 PLOD3 PLPP6 PLSCR1 PLXNB1 PLXNB2 PM20D2 PMAIP1 PMEPA1 PML PMM2 PMS2 PMVK PNMA1 PNP PNPLA3 PNPT1 POLE2 POLG POLG2 POLL POLR1A POLR1B POLR1H POLR2J3 POLR3F POM121 POU3F1 PPARD PPFIA3 PPIF PPL PPM1A PPM1K PPP1R12A PPP1R15A PPP1R15B PPP1R2 PPP1R3B PPP2R2D PPP3CA PPP3CC PPP4R1 PPTC7 PRC1 PRCC PRDM10 PRDM15 PRDM8 PRICKLE1 PRICKLE3 PRKAR2A PRMT1 PRMT7 PRMT9 PRNP PROSER2 PRPS1 PRRG2 PRSS23 PRSS8 PRXL2A PSG4 PSIP1 PSMB8 PSMC1 PSMD12 PSMD2 PSME1 PSME2 PSPC1 PSRC1 PSTPIP1 PTAR1 PTBP1 PTCH1 PTGER4 PTGFRN PTGS2 PTHLH PTK6 PTPN1 PTPN13 PTPN21 PTPRE PTPRK PURB PVR PWWP2A PXDC1 PXMP4 PXN PYCR3 PYGL PYGO2 QKI QSOX2 RAB11FIP1 RAB11FIP5 RAB12 RAB21 RAB22A RAB25 RAB27B RAB30 RAB32 RAB35 RAB38 RAB3B RAB3D RAB3GAP1 RAB4A RAB5B RAB7A RAB7B RAB8B RABGEF1 RAD52 RAET1G RAI14 RALGAPA2 RALGDS RALGPS2 RANBP1 RAP1B RAPGEF2 RAPGEF3 RAPGEFL1 RARG RASA2 RASA3 RASGEF1B RASSF1 RASSF10 RASSF8 RBBP8NL RBL1 RBM12 RBM12B RBM15 RBM25 RBM34 RBM39 RBM47 RBMS1 RBMXL1 RC3H1 RCAN3 RCBTB1 RCC2 RCL1 RCOR1 RCOR2 RDX RECQL5 REL RELCH REPIN1 REXO2 RFC2 RFK RFLNB RFTN1 RFWD3 RGMA RGMB RGS2 RHBDD1 RHOB RHOBTB2 RHOT1 RHOV RIC8A RIGI RIN1 RIOK2 RIPK1 RIPK2 RMND5B RMP64 RNASEL RND3 RNF103 RNF115 RNF123 RNF126 RNF139 RNF141 RNF144A RNF144B RNF152 RNF169 RNF19A RNF19B RNF2 RNF213 RNF217 RNF24 RNF25 RNF43 RNF6 RNPEPL1 ROBO3 ROCK1 ROCK2 RORA RP2 RP9 RPA2 RPAP3 RPE RPL11 RPL17 RPL23 RPL36AL RPLP2 RPP25L RPRD1B RPS12 RPS29 RRAS2 RRM1 RRP15 RRP9 RSAD2 RTTN RUMY3 RUNX1 RWDD2B RXRA RXRB RYBP RYK S1PR1 S1PR3 SACK1A SACK1C SACK1F SACS SAFB2 SALL2 SAMD4A SAMD8 SAMD9 SAMD9L SANBR SAPCD2 SART1 SAT1 SATB1 SBNO2 SC5D SCAF4 SCAF8 SCD SCD5 SCEL SCG5 SCPEP1 SCRIB SDCBP2 SDR42E1 SEC14L1 SEC62 SECISBP2L SEM1 SEMA3F SEMA4A SEMA4B SEMA4C SENP2 SENP8 SEPSECS SEPTIN11 SERINC1 SERPINB13 SERPINB2 SERPINE1 SERPINH1 SERTAD3 SERTAD4 SESN1 SETD2 SETDB1 SF3A3 SFPQ SFRP1 SFXN1 SGK1 SGMS1 SGMS2 SGPP1 SGPP2 SGSH SGTA SGTB SH2B1 SH2B3 SH3BP1 SH3BP4 SH3GLB2 SH3RF1 SH3TC1 SHB SHFL SIAH2 SIK1 SIRPA SIRT1 SKA2 SLAIN2 SLC16A2 SLC19A3 SLC20A1 SLC22A23 SLC25A22 SLC25A38 SLC25A51 SLC28A3 SLC2A1 SLC2A3 SLC35F2 SLC39A14 SLC3A2 SLC48A1 SLC4A2 SLC5A1 SLC68A1 SLC6A11 SLC6A6 SLC7A2 SLC7A6 SLC8B1 SLFN12 SLFN5 SLIT3 SLK SLX1A SLX1B SMAD7 SMARCA2 SMARCD2 SMC1A SMC6 SMG1 SMIM12 SMIM14 SMIM3 SMS SMTN SMUG1 SMURF1 SMURF2 SMYD4 SNAI2 SNAP23 SNAP29 SNCA SNIP1 SNX18 SNX9 SOAT1 SOCS1 SOCS3 SOWAHB SOWAHC SOX4 SOX9 SP100 SP110 SP6 SPAG1 SPARC SPATA2L SPATS2 SPG11 SPHK1 SPIN3 SPINK5 SPIRE1 SPOCD1 SPON2 SPOPL SPRED2 SPRR1B SPRR2A SPRR2B SPRR2D SPRR2E SPRTN SPSB1 SPTBN2 SPTLC3 SPTY2D1 SRC SREBF1 SREK1IP1 SRF SRGAP1 SRGAP2B SRP14 SRP72 SRSF11 SRSF5 SRSF6 SSH2 SSR3 ST3GAL2 ST3GAL5 ST6GALNAC2 ST6GALNAC4 STAG2 STAM STARD13 STARD3NL STARD4 STARD5 STAT1 STAT2 STIMATE STK10 STK17A STK17B STK38L STMN1 STON2 STUM STX17 STX1A STX2 STX3 SULT2B1 SUMO1 SUPT16H SUZ12 SVIL SWAP70 SYAP1 SYBU SYDE1 SYK SYNE3 SYNGAP1 SYNJ2BP-COX16 SYPL1 SYTL1 SYTL2 SZRD1 SZT2 TAB2 TACC1 TAF1C TAF3 TAF5L TAF7 TAGLN TAP2 TAPBPL TASP1 TBC1D1 TBC1D25 TBC1D8 TBC1D9 TBCD TBL1XR1 TBL3 TBX3 TCEANC2 TCF19 TCP11L1 TDG TDRP TECPR1 TENM3 TENT4B TENT5A TES TEX2 TFEB TGFA TGFB1I1 TGFBR1 TGFBR2 TGM1 TGM2 TH THAP12 THBS1 THEM4 THEM6 THRAP3 THRB THUMPD1 TICRR TIGD6 TIMM17A TIMM22 TIMP3 TINAGL1 TINCR TINF2 TIPARP TIPE1 TIPRL TLL1 TLNRD1 TLR5 TM7SF2 TMBIM4 TMCC1 TMCC3 TMCO6 TMED5 TMEM101 TMEM120B TMEM125 TMEM154 TMEM184A TMEM186 TMEM187 TMEM200A TMEM204 TMEM209 TMEM223 TMEM263 TMEM40 TMEM63C TMEM79 TMEM86A TMEM97 TMPO TMX4 TNC TNFAIP1 TNFAIP2 TNFAIP3 TNFAIP8 TNFRSF10A TNFRSF10B TNFRSF21 TNFRSF25 TNK2 TNPO1 TNS4 TNXB TOLLIP TOM1L2 TOMM7 TOPORS TOR1A TOR1AIP1 TP53 TP53RK TP63 TPM1 TPM3 TPM4 TPP1 TPST1 TPST2 TRA2A TRA2B TRABD TRAF3 TRAF4 TRAF6 TRAM1 TRAM2 TRERF1 TRIB2 TRIM21 TRIM22 TRIM35 TRIM38 TRIM47 TRIM5 TRIM56 TRIM59 TRIM69 TRIM8 TRIO TRIP13 TRMT2A TRMT5 TRPT1 TSC22D1 TSC22D2 TSHZ3 TSLIG1 TST TTC14 TTC23 TTC39B TTC9C TTL TTLL12 TTPAL TUBA1B TUBA4A TUFT1 TUSC1 TUT1 TUT7 TXLNG TXNIP TXNRD1 TYMP TYSND1 TYW3 U2SURP UAP1 UBA3 UBA7 UBAP1 UBASH3B UBC UBE2D3 UBE2L3 UBE2L6 UBE2Q2 UBE2S UBE3A UBL3 UBL4A UBTD2 UBXN2A UCK2 UGCG UHRF1 UPF1 UPF3A URB1 URGCP USF1 USP1 USP12 USP15 USP18 USP20 USP40 USP42 USP43 USP53 UTP25 UTY VANGL2 VAPB VASN VAV2 VCAN VCL VEGFC VEZT VILL VIM VIPAS39 VOPP1 VPS11 VPS37B VPS39 VRK2 VSIG10L VWA5A WAC WDR20 WDR3 WDR43 WDR45B WDR5B WDR76 WDR89 WHAMM WNT10A WNT4 WNT5A WTAP WWTR1 XAF1 XBP1 XKRX XYLT1 XYLT2 YEATS2 YIPF4 YOD1 YPEL5 YRDC YTHDF3 YWHAH ZBED2 ZBED8 ZBTB1 ZBTB10 ZBTB14 ZBTB2 ZBTB21 ZBTB38 ZBTB42 ZBTB7B ZC3H11A ZC3H14 ZC3H7A ZC3HAV1 ZDHHC13 ZDHHC18 ZDHHC2 ZFHX3 ZFP14 ZFP3 ZFP36L1 ZFP36L2 ZFP62 ZFP91 ZFTA ZFTRAF1 ZFYVE9 ZHX1-C8orf76 ZKSCAN1 ZKSCAN3 ZMAT3 ZMYM1 ZMYND8 ZNF112 ZNF117 ZNF12 ZNF121 ZNF132 ZNF134 ZNF135 ZNF136 ZNF14 ZNF148 ZNF160 ZNF175 ZNF181 ZNF185 ZNF197 ZNF202 ZNF214 ZNF217 ZNF224 ZNF226 ZNF234 ZNF239 ZNF253 ZNF256 ZNF273 ZNF281 ZNF282 ZNF302 ZNF311 ZNF322 ZNF333 ZNF334 ZNF337 ZNF343 ZNF397 ZNF417 ZNF419 ZNF420 ZNF425 ZNF44 ZNF440 ZNF441 ZNF442 ZNF449 ZNF451 ZNF480 ZNF485 ZNF501 ZNF512B ZNF518A ZNF525 ZNF558 ZNF560 ZNF562 ZNF565 ZNF587B ZNF600 ZNF605 ZNF606 ZNF607 ZNF610 ZNF616 ZNF619 ZNF623 ZNF626 ZNF627 ZNF628 ZNF639 ZNF646 ZNF649 ZNF658 ZNF665 ZNF668 ZNF669 ZNF681 ZNF691 ZNF699 ZNF7 ZNF700 ZNF703 ZNF71 ZNF717 ZNF718 ZNF736 ZNF750 ZNF75A ZNF772 ZNF776 ZNF787 ZNF79 ZNF808 ZNF816 ZNF829 ZNF836 ZNF839 ZNF841 ZNF844 ZNF845 ZNF865 ZNF875 ZNF888 ZNFX1 ZNHIT2 ZRANB1 ZSCAN20 ZSWIM6 ZWINT ZYX
